Paper: PMC4986384
Gene lists read by software from the paper's tables and supplementary files (Rummagene). Names were converted to human gene symbols, whatever the organism studied; row order is not kept.

Column: 12864_2016_2849_MOESM4_ESM.xlsx-DEGs_24_hpv-Symbol
Genes (1017): AAAS, AADACL4, AAR2, AARS2, ABCA4, ABCA6, ABCB11, ABCB5, ABCC5, ABCG2, ABCG8, ABHD2, ABL1, ABRA, ABRACL, ACAA2, ACACA, ACAD11, ACADSB, ACAN, ACER3, ACKR3, ACLY, ACOT6, ACRBP, ACSL6, ACTL9, ADAM17, ADAM19, ADAMTS14, ADAMTS6, ADCK5, ADCY1, ADCY4, ADGRA1, ADGRF1, ADNP2, AFF3, AFF4, AFP, AGA, AGBL3, AGER, AGPAT1, AHR, AKT3, ALG10, ALG11, ALG6, ALKBH1, ALLC, AMPD1, ANGPTL2, ANGPTL7, ANKRD35, ANKRD39, ANKUB1, ANXA11, ANXA6, AP3M1, AP5M1, APC, APH1A, APP, APPBP2, AQP3, AQP5, AQP9, ARHGAP30, ARHGAP31, ARID1A, ARID4B, ARL1, ARL14EPL, ARL4C, ARMC1, ARMC12, ARMC8, ARPP21, ARRB1, ARSG, ARV1, ASAP2, ASB13, ASCC2, ASIC2, ASPDH, ASXL1, ATG4C, ATOH1, ATP1A2, ATP2B2, ATP5MF, ATP5PD, ATP8B1, ATXN1, AUH, AZI2, B3GAT2, B3GNT6, BAG3, BAMBI, BAZ1B, BBS7, BCAS2, BCKDHB, BCL10, BEST4, BET1L, BHMT, BLCAP, BLOC1S1, BMAL1, BMP1, BMS1, BNIP2, BPIFA2, BRD8, BST1, BTBD9, BTF3, BUD23, BUD31, C1QL4, C1QTNF2, C2CD2, C5, CA1, CALCOCO2, CALCRL, CALR3, CANX, CAPZA2, CASD1, CAST, CASTOR1, CCDC34, CCDC69, CCDC93, CCL11, CCL14, CCNH, CCNI, CCT6A, CD164L2, CD207, CD209, CD248, CD2AP, CD80, CD8B, CD9, CDADC1, CDC37, CDC42BPA, CDC45, CDCA3, CDCA7, CDH12, CDH23, CDHR2, CDK1, CDK4, CDKAL1, CDKN1A, CDKN3, CDR2L, CELA1, CEMIP2, CEP250, CEP350, CEP78, CERS3, CES1, CETN3, CFAP263, CFC1B, CHAC1, CHCHD1, CHCHD4, CHD2, CHMP4C, CHRNA5, CHRNG, CHSY1, CIDEC, CIMIP2A, CITED4, CKMT1B, CKMT2, CKS2, CLDN17, CLDN23, CLEC14A, CLK1, CLMN, CLSTN2, CLVS1, CLVS2, CLYBL, CMYA5, CNGA1, COG2, COL11A2, COL27A1, COL4A2, COL5A2, COL8A1, COMMD10, COPA, COPRS, COPS3, COPS9, COPZ1, COQ6, CPE, CPN1, CPPED1, CPQ, CREB3L4, CRHR1, CRIP3, CRLF1, CRNN, CROCC, CRYBB1, CRYBB3, CRYGS, CSN2, CSN3, CSNK1A1, CSNK1G2, CSPG4, CSRP3, CTNNB1, CTSH, CUL7, CUX1, CXCL16, CXCR2, CXXC1, CYB5A, CYB5B, CYP17A1, CYYR1, DAB1, DALRD3, DCAF12, DCAF4, DCAF6, DCT, DCTN1, DCTN3, DDAH1, DDO, DDX31, DDX42, DEF6, DENND2D, DENND6A, DEPDC1B, DHPS, DHRS4, DHX35, DIABLO, DIAPH1, DIO3, DIS3L, DKK2, DLC1, DLK1, DLX2, DLX3, DNAJB13, DNAJC11, DNAL1, DNMBP, DOK2, DOLPP1, DOP1B, DPP8, DRC11, DRC8, DRD3, DSC2, DSCC1, DUSP29, DYNC1H1, DYNC2LI1, EBAG9, EBPL, EDC3, EDN1, EEF1G, EEF2KMT, EFCAB7, EFEMP2, EFHB, EFHD1, EIF2AK2, EIF2S1, EIF2S2, EIF3I, ELOVL7, EMILIN3, EML4, EMP2, ENPP5, EPAS1, EPHA4, EPN3, EPS15L1, ERBIN, EREG, ERGIC3, ERP44, ESR1, ESRRA, ESRRB, ETFDH, EXD2, EXOC2, EXOC3L1, EXOC5, EXOSC1, FABP7, FAM114A2, FAM135A, FAM13C, FAM177A1, FAM3C, FAM53C, FANCM, FANK1, FAS, FAU, FAXDC2, FBXL19, FBXW8, FGF12, FGF5, FGF9, FGR, FHAD1, FKBP10, FKBP6, FLRT2, FLT1, FMO5, FOS, FOXA1, FOXQ1, FOXRED2, FRAS1, FRMPD2, FRZB, FUBP1, FUZ, FZD3, GABRA5, GABRB2, GADD45G, GAL3ST3, GALNT12, GALNT3, GAS2L2, GBP7, GCHFR, GCNT4, GDAP1, GEMIN4, GGNBP2, GHSR, GJA9, GK2, GLCCI1, GLIS2, GLP1R, GLYATL2, GLYATL3, GLYR1, GMPPB, GNAO1, GNAS, GNMT, GORASP1, GP1BB, GPR15, GPRC6A, GPSM3, GRIN2C, GRK1, GRK7, GRN, GSN, GTF2A2, GTF2H3, GTPBP2, GUSB, GZMB, GZMH, H2AZ1, HABP4, HACL1, HADH, HAND1, HAPLN3, HBB, HDAC5, HEATR1, HEXB, HEYL, HINT3, HIVEP1, HMGN2, HMX2, HOOK2, HORMAD1, HOXA4, HOXA5, HOXD1, HOXD13, HOXD3, HPD, HPDL, HPSE, HRC, HS3ST2, HSP90AA1, HSP90AB1, HTR1A, HTR2A, IAH1, ICA1L, IDH2, IFT27, IGDCC4, IGLON5, IGSF3, IL2, IL5, INMT, INO80, INPP5F, INPP5J, IP6K1, ITCH, ITGA3, ITGB1, ITPK1, IVD, IZUMO3, JAKMIP2, JOSD2, KARS1, KAT2A, KAT6A, KAT6B, KAT7, KAT8, KCNA3, KCNB2, KCNC1, KCNJ13, KCNK10, KCNK13, KCTD6, KDM5A, KDM8, KDR, KIDINS220, KIF18A, KIF1B, KIF20B, KIF24, KIF26B, KISS1R, KIT, KLHDC9, KLHL25, KLHL3, KLHL31, KRT18, KRT31, KRT35, KRT5, L2HGDH, L3MBTL1, LCN2, LCORL, LCTL, LGR4, LHCGR, LHFPL5, LIN54, LITAF, LMAN1L, LMF2, LMO2, LONP1, LPIN3, LRFN2, LRIG2, LRP1B, LRP8, LRRC19, LRRC73, LRRC8B, LY96, LYPLAL1, LYZL1, LYZL4, MACO1, MACROD1, MAF1, MAGOH, MAGOHB, MALT1, MAN2B1, MANBA, MAP10, MAP3K9, MAPK14, MATN2, MCMBP, MEA1, MED11, MED12L, MED27, MED4, MEF2C, MEGF9, MEIS2, MEMO1, MICAL3, MIGA2, MINPP1, MITF, MLX, MMP14, MOB4, MOK, MPDZ, MPHOSPH9, MPI, MRPL13, MRPL2, MRPL38, MRPL40, MRPL44, MRPS18B, MRPS22, MRPS31, MRPS35, MS4A6A, MSANTD1, MSTN, MTA3, MTERF3, MTFR2, MTMR14, MTTP, MUC20, MYBL2, MYCT1, MYL11, MYL3, MYL4, MYL6, MYLK4, MYO1H, MYOT, MYOZ1, MYRIP, N4BP3, NACC1, NAIF1, NAP1L1, NAT8, NAV1, NAXE, NCS1, NDUFAB1, NDUFAF7, NDUFS2, NDUFS3, NECAP2, NEUROD4, NFIB, NHLH2, NKX2-8, NKX6-1, NLRP6, NME7, NMS, NOS2, NOVA2, NPAS3, NPFF, NPPA, NRIP3, NT5C2, NT5E, NTF4, NTNG2, NTRK2, NTS, NUDT12, NUF2, NUP214, NUTM1, OASL, ODAD4, OLFML3, OSBP, OSGEPL1, OTOR, OTUB1, OTUB2, OXNAD1, P2RX6, PAK1IP1, PANK1, PAQR3, PARP11, PAXBP1, PBX2, PCDH12, PCDHB4, PCGF5, PDE3A, PDE4A, PDE5A, PDGFRB, PDIA2, PDK1, PDX1, PES1, PET100, PEX12, PEX6, PFDN4, PGF, PGLYRP1, PHACTR1, PHF23, PHGDH, PHLDA1, PI15, PI16, PIANP, PIGN, PIGO, PIK3C3, PIKFYVE, PILRA, PIN1, PIP4P1, PITPNB, PKD2, PKD2L1, PKDREJ, PKM, PLA2G2D, PLA2G3, PLAAT1, PLAAT3, PLAGL1, PLB1, PLG, PLK2, PLK3, PLN, PLPP7, PLPPR5, PLRG1, PLSCR4, PLTP, PMAIP1, PML, POC5, POFUT4, POLR1A, POLR3D, POLR3G, POMT1, POP5, POU2F1, PPARD, PPP1R16B, PPP2R5E, PPP3CB, PPP4R4, PPTC7, PPWD1, PRDM12, PRDM6, PRDM8, PRDX5, PRKAB1, PRPF18, PRPH, PRR5, PRRG4, PRRT2, PRRT3, PRSS8, PSEN1, PSIP1, PSMC2, PSTK, PTGER3, PTGR2, PTPN21, PTPN3, PTPN5, PTPRU, PUS10, PYGO1, R3HDML, RAB17, RAB34, RAB3A, RAB44, RAB5C, RABGGTA, RAD51, RAMP1, RANBP1, RASGRF1, RASSF7, RASSF8, RAX2, RBFA, RBM26, RBM38, RBM46, RBM8A, RBP4, RCAN1, RCAN3, RDH10, RDH5, RDH8, REPS1, RETREG3, RFLNB, RFX4, RGS17, RHCG, RHOF, RIC8A, RIOK1, RIPK3, RIPK4, RLF, RMND5B, RNF121, RNF150, RNF208, RNF213, RNF215, RNF7, ROR1, ROR2, RPA1, RPAP2, RPL22, RPL36A, RPL6, RPS17, RPS19BP1, RPS23, RPS8, RRS1, RSAD2, RSPH3, RSPO4, RTF2, RTN1, S1PR2, SAMD4A, SAMD8, SAP25, SAV1, SBK1, SCARA5, SCARF2, SCD5, SCEL, SCGB1A1, SCRT1, SCYL1, SDCBP, SDCBP2, SDF2, SDHD, SDR39U1, SEC24C, SEL1L, SEMA3B, SEMA4F, SEMA5A, SEPHS2, SERBP1, SERP1, SERPINB5, SERPINB6, SERPINE3, SET, SETD3, SETD9, SETX, SF3A1, SFRP1, SFT2D2, SGCG, SGSM1, SGTA, SH2B1, SHANK1, SHPK, SIN3B, SIRT1, SIRT4, SIX1, SLC10A7, SLC13A2, SLC14A2, SLC16A10, SLC1A2, SLC23A1, SLC25A32, SLC25A36, SLC25A37, SLC25A45, SLC27A2, SLC29A3, SLC30A8, SLC35B3, SLC35E1, SLC36A3, SLC41A3, SLC44A2, SLC4A10, SLC52A2, SLC5A2, SLC9A2, SLCO1A2, SLCO3A1, SLCO6A1, SMAD5, SMAP1, SMTN, SMU1, SNRNP200, SNX25, SNX31, SOCS2, SOD2, SOHLH1, SOX17, SOX9, SPATA24, SPATA6L, SPCS1, SPG21, SPINK2, SPP1, SPRYD7, SRC, SSC5D, SSTR1, STAT2, STIMATE, STK32C, STK39, STT3B, STX17, STYK1, SUPV3L1, SYBU, SYNGAP1, SYT3, SYTL3, TAAR5, TAAR6, TAB2, TAP1, TBC1D10A, TBC1D10C, TBCD, TBX10, TBXT, TCERG1, TEKT2, TELO2, TEP1, TESK1, TEX14, TFEB, TFIP11, TGFB1, TGFB3, TGFBR1, THBS1, THUMPD3, TIFA, TIMP2, TMED3, TMED5, TMED6, TMED9, TMEM126A, TMEM132D, TMEM182, TMEM202, TMEM213, TMEM229A, TMEM44, TMEM45A, TMEM87A, TMTC4, TNFAIP3, TNFAIP6, TNFSF13B, TNIP1, TOMM34, TOR1B, TP53BP2, TPO, TPRKB, TRAF6, TRAPPC8, TREM2, TREML1, TRIM25, TRIM42, TRIM44, TRIM45, TRIM62, TRMT10C, TRMT11, TROAP, TRPC4, TRPS1, TRPV6, TSGA13, TSHZ2, TSPAN2, TSPAN3, TSPAN4, TSPAN9, TSTD2, TTC4, TUBD1, TXNDC9, UAP1, UBA7, UBAP1, UBAP2, UBL7, UBXN6, UGT1A6, UNC119B, URGCP, USO1, USP12, USP45, UTP15, UTP18, UTP6, VEGFA, VIP, VMO1, VPS39, VRK2, VSX2, VTCN1, VWA5A, WDFY4, WDR54, WDR72, WDTC1, WFIKKN2, WIF1, WIPF2, WNT1, WNT7A, WRAP73, WSCD2, WWTR1, XKR9, XYLB, YWHAQ, ZBTB38, ZBTB44, ZBTB47, ZFAND5, ZFYVE19, ZGLP1, ZIC4, ZMYM4, ZNF175, ZNF335, ZNF394, ZNF398, ZNF410, ZNF418, ZNF462, ZNF575, ZNF608, ZNF655, ZNF689, ZNF789, ZSWIM2, ZUP1

Column: 12864_2016_2849_MOESM5_ESM.xlsx-DEGs_72_hpv-Symbol
Genes (145): AAAS, ABCB1, ABCC5, ABL1, ACE, ADCY1, ANXA11, AP3M1, AQP5, ARPC2, ATAD2, B3GAT2, B4GALT5, BNIP2, BPIFB1, BST1, C1QB, C5, CASD1, CCDC43, CCL1, CCL11, CD2AP, CDH12, CDHR2, CHAC1, CHRNA5, CHTOP, CIMIP2A, CKS2, CLCA4, CLEC14A, CNGA1, CNOT6, CPE, CSN1S1, CTIF, DAB1, DEAF1, DIABLO, DNAJC10, DNAJC21, EFCAB9, EIF3L, EMC3, EXOC3L1, FAU, FOXA1, G2E3, GJA9, GMNC, GTF3C4, GZMB, HAPLN1, HECTD4, HEXIM2, HEYL, HIP1, HOXA4, HOXB8, IDH2, IRAK3, KCNAB3, KCNC1, KCNQ5, KDM5A, L3MBTL1, LAMA4, LINS1, LMO2, LPIN3, LRRIQ3, MAN2B1, MAP1S, MOB1B, MOCS3, MORN3, MROH6, MRPL38, MSANTD1, MUC20, NFAT5, NKX2-8, NLRC3, NT5C2, NUDT12, NUF2, NUTM1, OMD, OPRM1, OTUB1, PHACTR1, PLA2G3, PLIN4, PML, POFUT4, POLR1H, POMT1, PRKG2, PRPH, PTBP3, RAMP1, RASSF7, RDH10, RDH11, RDH8, RNF208, RNF222, RTF2, RWDD3, SDCBP2, SEMA3B, SEMA5A, SKA1, SLC14A2, SLC1A2, SLC25A32, SLC25A36, SLC25A47, SLC52A2, SLC5A12, SNRPA1, SORCS1, SPG21, SPRYD7, STOX1, SYNGAP1, SYNJ1, TAP1, TIMP2, TNIP1, TNS2, TRIM44, TSPAN4, TXNDC9, UBL7, VAPB, VWA5A, WIF1, ZGLP1, ZNF335, ZNF418, ZNF575, ZNF608, ZP3

Column: 12864_2016_2849_MOESM3_ESM.xlsx-DEGs_6_hpv-Symbol
Genes (220): AAAS, AADACL4, ABCB1, ABCC5, ABCG2, ABCG8, ABL1, ACCSL, ACLY, ADAM19, ADCY4, AFF4, ALLC, ANKRD35, ANXA11, AP3M1, AP3S2, ARPP21, ARRB1, ASCC3, ASPDH, B4GALT7, BAMBI, BAZ1B, BCAS2, BNIP2, BPIFA2, BST1, BUD23, BUD31, CA1, CCDC34, CCDC43, CCT6A, CD164L2, CD248, CD2AP, CDCA3, CDCA7, CDH12, CDH23, CDHR2, CDK1, CDKN1A, CERS1, CETN3, CHAC1, CHAD, CHRNA5, CIMIP2A, CKS2, CLEC14A, CLYBL, CPE, CPQ, CRNN, CSTF1, CXCL16, DAB1, DCAF6, DDAH1, DHPS, DIABLO, DNAJB13, DOK2, DPP8, EFCAB7, EIF3L, ELOVL7, EXOC3L1, FAM114A2, FAU, FAXDC2, FBLN5, FBXO34, FLT1, FOXA1, FOXRED2, FRAS1, FUBP1, GAL3ST3, GFRA4, GJA9, GLP1R, GLYATL2, GMPPB, GNAS, GRK1, HABP4, HAND1, HECTD4, HEYL, HINT3, HOXA4, HOXD1, HOXD13, HOXD3, HPD, IDH2, IL5, ITCH, KCNAB3, KCNC1, KCNK13, KCNQ5, KDM5A, KIF18A, KRT18, L2HGDH, LCORL, LONP1, LPIN3, LRRC8B, LYZL1, MAGOH, MAN2B1, MANBA, MAP3K9, MEF2C, MLX, MOB4, MPI, MRPL38, MRPS31, MSTN, MUC20, MYL11, MYOZ1, NFE2L2, NKX2-8, NSUN2, NT5C2, NUF2, NUTM1, OTUB1, OTUB2, PANK1, PCGF5, PDE5A, PDK1, PES1, PHACTR1, PIGO, PIP4P1, PLA2G3, PLG, PLSCR4, PML, POFUT4, POMT1, PPARGC1B, PPP1R17, PPP2CB, PPP2R5E, PPWD1, PRKG2, PRPH, PRRT2, RAB11B, RAB34, RABGEF1, RAMP1, RASGRF1, RASSF7, RBM46, RFLNB, RNF222, RPAP2, RTN1, SCAPER, SCARF2, SCD5, SCYL1, SDCBP2, SEC24C, SEMA3B, SEMA5A, SERPINB6, SGCG, SH2B1, SLC13A2, SLC14A2, SLC1A2, SLC23A1, SLC25A36, SLC44A2, SLC4A10, SLC52A2, SLC5A2, SNRNP200, SPCS1, SPG21, SPP1, SYNGAP1, TAP1, TBC1D10A, TBC1D10C, TCERG1, TIMP2, TMEM229A, TMEM255B, TNIP1, TREML1, TRIM39, TRIM44, TRMT10C, TRPC4, TSPAN3, TSPAN4, TXNDC9, UAP1, UBXN6, VAPB, VWA5A, WIF1, ZBTB38, ZNF335, ZNF575, ZNF608, ZUP1

Column: 12864_2016_2849_MOESM6_ESM.csv--Gene_symbol
Genes (417): AAR2, AARS2, ABL1, ACAA2, ACAD11, ACLY, AFF4, AFP, AGER, AHR, AHSG, AKT3, ANGPTL7, ANKRD39, APC, APH1A, APP, APPBP2, ARID1A, ARID4B, ARL4C, ARMC1, ARMC8, ARRB1, ASCC2, ASXL1, ATG4C, ATP2B2, ATP5MF, ATP5PD, ATXN1, AZI2, BAG3, BAMBI, BAZ1B, BBS7, BCAS2, BCL10, BET1L, BIRC6, BKGD, BLCAP, BLOC1S1, BMAL1, BNIP2, BTF3, BUD23, BUD31, C6orf118, CALCOCO2, CANX, CAPZA2, CARD19, CAST, CCNH, CCNI, CCT6A, CD2AP, CDC37, CDC42BPA, CDC45, CDCA3, CDCA7, CDHR2, CDK1, CDK4, CDKN1A, CEP250, CHCHD4, CISD1, CKMT1B, CKMT2, CKS2, CMYA5, COL11A1, COL11A2, COL5A2, COL8A1, COPA, COPRS, COPS3, COPZ1, COQ6, CPE, CRMP1, CSN2, CSNK1A1, CSNK1G2, CSPG4, CTNNB1, CUL7, CUX1, CXCL16, CXCR2, CYB561D2, CYB5A, CYB5B, CYP1B1, CYP2C18, CYP2J2, DAB1, DCPH1, DCT, DCTN1, DCTN3, DEF6, DIABLO, DIAPH1, DIS3L, DLC1, DLGAP4, DLK1, DNMBP, DUSP29, E2F6, EBAG9, EDC3, EDN1, EEF1G, EFEMP2, EFHD1, EIF2AK2, EIF2S1, EIF2S2, EIF3I, EMSY, EPAS1, EPHA4, EPS15L1, ERBIN, ESR1, ESRRA, EXOSC1, FAM114A2, FANCM, FAS, FBXL19, FBXW8, FGF12, FKBP6, FOS, FOXA1, FOXRED2, FUBP1, GADD45G, GALNT12, GLP1R, GLYR1, GMPPB, GNAS, GNLY, GNMT, GORASP1, GRN, GZMB, H2AC16, H2AC21, H2AZ2, HADH, HAND1, HBD, HDAC5, HEXB, HEYL, HINT1, HINT3, HIVEP1, HOOK2, HOXA5, HOXA7, HPD, HPDL, HTR2A, IDH2, IFNA8, IFNW1, IL2, IL5, INO80, ITGA3, ITGB1, KARS1, KAT2A, KAT7, KAT8, KDR, KIF20B, KIF26B, KIT, KRT18, KRT19, KRT5, KYNU, L3MBTL1, LIN54, LITAF, LLPH, LMO2, LONP1, LRP8, LY96, MACROD1, MAGOH, MAGOHB, MALT1, MAPK14, MED11, MED27, MED4, MEF2C, MEIS2, MEPCE, MITF, MLX, MMP14, MOB4, MPDZ, MPI, MRPL13, MRPL2, MRPL38, MRPL40, MRPL44, MRPS18B, MRPS22, MRPS35, MSTN, MTERF3, MTMR14, MYL3, MYL6, MYOT, MYOZ1, NAP1L1, NAV1, NDUFAF7, NDUFS2, NDUFS3, NECAP2, NHLH2, NKX2-8, NME7, NOS2, NPPA, NR1I3, NT5C2, NUF2, NUP214, OLFML3, ORMDL3, OSBP, OTUB1, OTUB2, PANK1, PARD6B, PBX2, PDK1, PES1, PFDN4, PGF, PHGDH, PHLDA1, PIGO, PIKFYVE, PIN1, PKD2, PKM, PLAGL1, PLG, PLK2, PLRG1, PLSCR4, PML, POLR1A, POU2F1, PPARD, PPP1R16B, PRDX5, PRKAB1, PRKCI, PRRG4, PRXL2A, PSEN1, PSIP1, PSMC2, PTN, PTPN21, PTPN3, PTPRU, R3HDML, RAB3A, RAB5C, RAD51, RAD54L2, RANBP1, RARA, RASSF8, RBM26, RBM8A, RCAN1, REPS1, RHOF, RIC8A, RIOK1, RIPK3, RNF7, ROR1, RPA1, RPAP2, RPL10L, RPL22, RPL36AL, RPL4, RPL6, RPS17, RPS19BP1, RPS23, RPS29, RPS8, RRS1, RSPH3, RTF2, SCARF2, SCYL1, SDCBP, SDCBP2, SEC24C, SEL1L, SENP3, SEPHS2, SERBP1, SERP1, SET, SETD3, SF3A1, SGTA, SIN3B, SIRT1, SLC1A2, SLC25A36, SLC27A2, SLC41A3, SLC4A10, SLC9A2, SMAD5, SMAP1, SMU1, SNRNP200, SOCS2, SOD2, SOX17, SPP1, SPZ1, SRC, STAT2, SYBU, TAB2, TAP1, TBC1D1, TBC1D10C, TBCD, TCERG1, TCHP, TEAD3, TFEB, TGFB1, TGFB3, TGFBR1, TGM2, THBS1, TIFA, TIMP2, TMED9, TMEM126A, TNFAIP3, TNFSF13B, TNIP1, TNS2, TOMM34, TOP2A, TOR1AIP1, TOR1B, TP53BP2, TRAF4, TRAF6, TRIM25, TRIM44, TROAP, TSC22D4, TSPAN2, TSPAN4, TXNDC11, TXNDC9, UAP1, UBAP2, UBL7, UBXN6, UGT2B10, UNC119B, USP12, USP45, UTP15, VEGFA, VPS39, VSX2, VWA5A, WDTC1, WIPF2, WRAP73, WWTR1, YWHAQ, ZFAND5, ZFYVE19, ZNF335, ZNF398, ZNF410, ZNF655
